Source: Rummagene, which extracts columns of genes from supplementary tables. Genes are given as human symbols even where the study used another organism, and not in the table's order.

Genes (15): GBP2, PSME2, ISG15, CXCL10, NT5C3A, TFRC, CD8B, PSME1, PARP9, IL2RB, HLA-G, RTP4, PARP14, IFIT2, HERC6
Column: ol-31-01-15394.nxml-Table_I-Unnamed_0

Paper: PMC12670209
